Paper: PMC7163112
Gene lists read by software from the paper's tables and supplementary files (Rummagene). Names were converted to human gene symbols, whatever the organism studied; row order is not kept.

Column: CAM4-9-2774-s006.xlsx-Table_S1-TCGA-BLCA
Caption: found in the TCGA‐BLCA cohort, IMvigor210 cohort, http://www.ncbi.nlm.nih.gov/geo/query/acc.cgi?acc=GSE13507 cohort, and http://www.ncbi.nlm.nih.gov/geo/query/acc.cgi?acc=GSE32894 cohort, respectively (Table **S1**)  Click here for additional data file
Genes (1789): AADAC, AANAT, AARD, ABCC9, ABCD2, ABHD14A-ACY1, ABI3, ABI3BP, ABO, ACADL, ACAP1, ACBD7, ACER2, ACOX2, ACOXL, ACSBG1, ACSL6, ACSM5, ACSM6, ACTBL2, ACTC1, ACY3, ADAD2, ADAM12, ADAM19, ADAM2, ADAM28, ADAMDEC1, ADAMTS12, ADAMTS14, ADAMTS15, ADAMTS16, ADAMTS19, ADAMTS2, ADAMTS3, ADAMTS4, ADAMTS6, ADAMTSL1, ADCY7, ADCYAP1, ADD2, ADH1A, ADH6, ADIPOQ, ADORA1, ADORA3, ADRB3, ADTRP, AGBL4, AGR2, AHNAK2, AICDA, AIF1, AIM2, ALDH1L1, ALDH1L2, ALOX15, ALOX15B, ALOX5AP, ALPK2, AMPD1, AMPH, AMZ1, ANGPTL1, ANGPTL7, ANK1, ANK2, ANKRD1, ANKRD29, ANKRD33B, ANKRD44, ANKRD55, ANO4, ANPEP, ANXA10, ANXA13, AOAH, AOX1, APBB1IP, APCDD1L, APOBEC3A, APOC2, AQP9, ARHGAP15, ARHGAP20, ARHGAP22, ARHGAP25, ARHGAP9, ARMC12, ARPP21, ARRDC5, ARSI, ARSJ, ART3, ART4, ASB2, ASB5, ASGR2, ASIC5, ATP10A, ATP10B, ATP12A, ATP1A4, ATP2C2, ATP6V0D2, ATP8B4, AXDND1, B3GALT5, B4GALNT1, BACH2, BAIAP3, BATF2, BATF3, BCAS1, BCAT1, BCL2A1, BEND5, BEST1, BFSP2, BHLHE22, BHMT, BHMT2, BICC1, BIN1, BIN2, BIRC3, BIRC7, BLK, BMP3, BMP5, BMP7, BNC1, BNC2, BNIPL, BOC, BPI, BPIFA2, BPIFB1, BTBD16, BTK, BTLA, C11orf21, C16orf54, C19orf38, C1QTNF2, C1orf162, C2, C20orf141, C2orf72, C3AR1, C3orf80, C4A, C4B, C4orf50, C5AR1, C5AR2, C5orf46, C5orf58, C7, C9orf152, CACNA1D, CACNA1E, CACNA1I, CACNA2D1, CACNA2D4, CACNG8, CADM3, CAMK1G, CAMK2A, CAMK4, CAMP, CAPN13, CAPN14, CAPN8, CAPN9, CAPNS2, CARD16, CASKIN1, CASP5, CASQ1, CASQ2, CASS4, CBY2, CCBE1, CCDC141, CCDC169, CCDC170, CCDC175, CCDC42, CCDC80, CCIN, CCKBR, CCL11, CCL13, CCL15, CCL18, CCL19, CCL20, CCL21, CCL22, CCL23, CCL24, CCL25, CCL26, CCL3, CCL3L3, CCL4, CCL4L1, CCL5, CCL7, CCL8, CCN4, CCN5, CCR1, CCR2, CCR4, CCR5, CCR6, CCR8, CCSER1, CD163, CD163L1, CD177, CD180, CD19, CD1A, CD1B, CD1C, CD1D, CD1E, CD2, CD200R1, CD209, CD22, CD226, CD244, CD247, CD27, CD274, CD28, CD300A, CD300C, CD300E, CD300LB, CD300LF, CD33, CD37, CD38, CD3D, CD3E, CD3G, CD40LG, CD48, CD5, CD52, CD53, CD5L, CD6, CD68, CD69, CD7, CD70, CD72, CD79A, CD79B, CD80, CD84, CD86, CD8A, CD8B, CDH11, CDH16, CDH2, CDH23, CDH26, CDH7, CDH8, CDK15, CDO1, CDSN, CDX1, CDX2, CEACAM21, CEACAM3, CEACAM4, CEBPE, CECR2, CEL, CELF2, CEND1, CERKL, CETP, CFAP54, CFB, CFP, CH25H, CHAD, CHI3L1, CHI3L2, CHIA, CHIT1, CHP2, CHRDL1, CHRDL2, CHRM2, CHRNA1, CHRNA6, CHST11, CHST13, CHST15, CHSY3, CIBAR2, CIDEC, CIITA, CILP, CIROZ, CLCA4, CLDN14, CLEC10A, CLEC12A, CLEC17A, CLEC4A, CLEC4C, CLEC4D, CLEC4E, CLEC4G, CLEC5A, CLEC6A, CLEC7A, CLEC9A, CLIC5, CLMP, CLNK, CLVS1, CMA1, CMKLR1, CMKLR2, CMYA5, CNGA1, CNR2, CNTN1, CNTNAP3, CNTNAP5, COL10A1, COL11A1, COL23A1, COL28A1, COL6A6, COL8A2, COL9A1, COLEC12, COMP, CPA3, CPA4, CPEB1, CPED1, CPLX2, CPNE4, CPVL, CPXM1, CPXM2, CR1, CR1L, CR2, CRABP1, CREB5, CRH, CRHBP, CRHR1, CRISP2, CRISP3, CRLF2, CRTAC1, CRTAM, CRYBB1, CSDC2, CSF1R, CSF2, CSF2RA, CSF2RB, CSF3, CSF3R, CSMD2, CST7, CTLA4, CTSG, CXCL1, CXCL10, CXCL11, CXCL12, CXCL13, CXCL2, CXCL3, CXCL5, CXCL9, CXCR1, CXCR3, CXCR5, CXCR6, CXXC4, CXorf65, CYBB, CYP1B1, CYP21A2, CYP26B1, CYP2B6, CYP2C8, CYP2F1, CYP2W1, CYP3A5, CYP3A7, CYP4B1, CYP4F12, CYP4F2, CYP4F22, CYP4F3, CYP4F8, CYP4Z1, CYP7B1, CYS1, CYSLTR1, CYSLTR2, CYTH4, CYTIP, CYTL1, DAB1, DACH2, DAW1, DAZL, DBH, DCLK1, DCSTAMP, DDR2, DEFB4A, DEGS2, DES, DGKK, DHH, DHRS2, DHRS9, DIO2, DIO3, DIRAS2, DLEC1, DLX6, DMRT2, DNAH8, DNAJB13, DNAJC5B, DNASE1L3, DOCK10, DOCK11, DOCK2, DOCK3, DOK2, DOK3, DOK5, DPEP1, DPF3, DPP10, DPP4, DPT, DPYD, DQX1, DSCAM, DSG3, DTHD1, DTX1, DUOX2, DUOXA2, DUSP21, DUSP26, DYNLT5, EBF2, EBI3, ECEL1, ECHDC3, ECM2, EEF1A2, EFEMP1, EGR2, EGR3, EIF5A2, ELAVL4, ELF5, ELFN2, EML6, EMX1, EMX2, ENPP1, ENPP3, ENPP6, ENTHD1, ENTREP2, EOMES, EPB41L3, EPGN, EPHB1, EPS8L3, EPSTI1, EPYC, ERBB4, EREG, ERICH5, ERLN, ERMN, ERN2, ESPNL, ESR1, ESRRG, EVA1A, EVI2A, EVI2B, EVPLL, EVX1, EXOC3L4, EYA1, EYA4, F13A1, F2RL2, FA2H, FABP1, FADS6, FAIM2, FAM107A, FAM124A, FAM133A, FAM163B, FAM167A, FAM177B, FAM180A, FAM20A, FAM20C, FAM227A, FAM3B, FAM3D, FAM47E, FAM78A, FAP, FASLG, FATE1, FBLL1, FBN1, FBP2, FBXW12, FCAMR, FCAR, FCER1G, FCER2, FCGR1A, FCGR2A, FCGR2B, FCGR3A, FCGR3B, FCN1, FCRL1, FCRL2, FCRL3, FCRL4, FCRL5, FCRL6, FCRLA, FDCSP, FER1L6, FERMT3, FFAR2, FFAR3, FFAR4, FGD2, FGF1, FGF10, FGF2, FGF5, FGF7, FGFBP2, FGL2, FIBIN, FLI1, FLNC, FLRT1, FLRT2, FLT3, FMN1, FMO1, FMO2, FMO3, FNDC1, FOLR2, FOLR3, FOXA1, FOXC2, FOXD1, FOXH1, FOXJ1, FOXN4, FOXO6, FOXP3, FPR1, FPR2, FPR3, FREM2, FRRS1L, FSD1L, FSIP2, FSTL4, FTCDNL1, FUT6, FUT7, FUT9, FXYD1, FXYD2, FXYD4, FXYD6, FXYD7, GAB3, GABBR2, GABRA3, GABRP, GABRQ, GALNT15, GAPT, GAS1, GAS2, GAS7, GATA5, GATA6, GBP5, GCNT1, GCNT2, GCOM1, GCSAML, GDA, GDF10, GDF5, GDF7, GDNF, GDPD2, GFI1, GFPT2, GFRA2, GGT6, GHRHR, GIMAP1, GIMAP5, GJB1, GKN1, GLB1L2, GLI2, GLIPR2, GLIS1, GLP2R, GLS2, GLT1D1, GLT8D2, GNAO1, GNB4, GNG2, GNG4, GNG8, GNGT2, GNLY, GOLGA6L10, GOLGA6L6, GOLGA6L9, GPA33, GPBAR1, GPC6, GPLD1, GPM6A, GPR132, GPR141, GPR15LG, GPR171, GPR174, GPR176, GPR179, GPR18, GPR183, GPR25, GPR31, GPR34, GPR50, GPR55, GPR65, GPR68, GPR82, GPR84, GPRIN3, GPX2, GRAMD1B, GRAP, GRAP2, GREM1, GRHL3, GRIA3, GRID2IP, GRIN1, GRIN3A, GRIP2, GRM3, GSDMC, GSTA1, GSTA2, GSTM1, GTSF1, GTSF1L, GUCA1A, GXYLT2, GYPA, GYPC, GYPE, GZMA, GZMB, GZMH, GZMK, GZMM, HAMP, HAND2, HAPLN3, HAS1, HAVCR2, HCK, HCST, HDAC9, HDC, HEATR9, HELT, HEMGN, HEPH, HEPHL1, HERC5, HGF, HK3, HLA-DMB, HLA-DOA, HLA-DOB, HLA-DPA1, HLA-DQA1, HLA-DQA2, HLA-DQB1, HLA-DQB2, HLF, HMGA2, HMGCS2, HMSD, HNF1B, HP, HPGDS, HPSE, HPSE2, HRH2, HRH3, HRK, HS3ST2, HS3ST3A1, HS3ST3B1, HS3ST5, HS3ST6, HS6ST2, HS6ST3, HSD11B1, HSD17B2, HSPB2, HSPB7, HTR2A, HTRA4, ICAM3, ICOS, IDO1, IDO2, IFFO1, IFI30, IFI44L, IFIT1, IFNG, IFNK, IFNL1, IFNL2, IGDCC3, IGF1, IGF2BP2, IGF2BP3, IGFL2, IGFN1, IGLL1, IGLL5, IGSF11, IGSF21, IGSF5, IGSF6, IHH, IKZF1, IL10, IL10RA, IL12A, IL12B, IL12RB1, IL12RB2, IL13, IL15, IL15RA, IL16, IL17REL, IL18R1, IL18RAP, IL1R2, IL21R, IL22RA2, IL24, IL27, IL2RA, IL2RB, IL2RG, IL31RA, IL32, IL33, IL33R, IL36G, IL4I1, IL5RA, IL6, IL7R, IMPG1, INA, INHBA, INSRR, IPCEF1, IQGAP2, IRF4, IRF8, IRS4, IRX4, ISG20, ISLR, ISLR2, ITGA11, ITGA4, ITGAD, ITGAL, ITGAM, ITGAX, ITGB2, ITGB3, ITK, ITLN1, ITLN2, ITPRIPL1, IYD, JAKMIP1, JMJD7-PLA2G4B, JPH2, JSRP1, KANK4, KBTBD12, KCNA3, KCNE1, KCNE4, KCNG2, KCNH8, KCNIP1, KCNJ10, KCNJ12, KCNJ5, KCNK13, KCNK3, KCNMA1, KCNMB1, KCNN3, KCNQ5, KCNT2, KIAA1755, KIF17, KIF19, KIF1A, KIR2DL1, KIR2DL3, KIR2DL4, KIR3DL1, KIR3DL2, KLF15, KLF17, KLHDC7A, KLHDC7B, KLHL31, KLHL38, KLHL4, KLHL6, KLK5, KLK9, KLRB1, KLRC1, KLRC2, KLRC4, KLRC4-KLRK1, KLRD1, KLRF1, KLRK1, KMO, KNDC1, KRABD2, KRT12, KRT20, KRT33A, KRT39, KRT6A, KRT6B, KRT6C, KRT75, KRT81, KRTAP19-7, KRTAP2-1, KRTAP2-4, KRTAP20-1, KRTAP4-5, KRTAP4-8, KRTAP5-10, KRTAP5-8, KRTAP5-9, KRTAP6-1, KRTAP9-8, KSR2, L1CAM, L1TD1, L3MBTL4, LAG3, LAIR1, LAIR2, LAMA1, LAMP5, LAT2, LAX1, LBP, LCK, LCN1, LCN10, LCN6, LCNL1, LCP2, LEFTY2, LGALS12, LGALS2, LGALS4, LGALS9B, LGALS9C, LGI2, LHX1, LHX4, LILRA1, LILRA2, LILRA4, LILRA5, LILRA6, LILRB1, LILRB2, LILRB3, LILRB4, LILRB5, LINGO3, LONRF2, LPA, LRFN2, LRFN5, LRRC15, LRRC2, LRRC25, LRRC31, LRRK2, LRRN2, LRRN3, LRRTM2, LST1, LTA, LTB, LTF, LUZP2, LY6H, LY86, LY9, LY96, LYLDT1, LYPD1, LYVE1, M1AP, MAB21L3, MAGEA8, MAMLD1, MAOB, MAP1LC3C, MAP4K1, MARCO, MAS1L, MASP2, MAST1, MATK, MCEMP1, MCHR1, MCOLN2, MCOLN3, MCTP1, MDGA1, MEDAG, MEFV, MEI1, MEOX1, MEOX2, MFAP3L, MFAP5, MFNG, MFSD6L, MIA, MILR1, MIXL1, MKX, MLC1, MLIP, MMEL1, MMP12, MMP20, MMP25, MMP3, MMP7, MMP8, MMP9, MMRN1, MN1, MNDA, MOGAT2, MOV10L1, MOXD1, MPEG1, MPO, MPP1, MPPED1, MPPED2, MRC1, MRGPRX3, MRO, MROH2A, MS4A1, MS4A14, MS4A2, MS4A4A, MS4A6A, MS4A6E, MS4A7, MSC, MSGN1, MSR1, MT1A, MT1G, MT1H, MT1M, MTUS2, MUC12, MUC16, MUC7, MYBPC1, MYBPC2, MYBPC3, MYCN, MYEOV, MYH13, MYO16, MYO1F, MYO1G, MYO7A, MYO7B, MYOD1, MYOM3, MYRFL, MYT1, MZB1, NAALADL1, NAALADL2, NAIP, NALF2, NAP1L3, NAV3, NCAM1, NCAM2, NCF1, NCF2, NCKAP1L, NCR1, NCR3, NEFH, NEGR1, NELL1, NELL2, NEU4, NEURL3, NEUROD4, NEXN, NFAM1, NFATC1, NFE2, NGFR, NHERF4, NIBAN3, NKAIN3, NKAPL, NKG7, NKPD1, NKX2-1, NLRC3, NLRC4, NLRC5, NLRP10, NLRP12, NLRP3, NLRP6, NME8, NME9, NMUR1, NNMT, NOD2, NOX4, NPAS4, NPFFR1, NPHS1, NPIPB4, NR4A3, NRG1, NRP2, NRROS, NRXN2, NRXN3, NTM, NTN1, NTNG2, NTRK1, NTRK2, NTRK3, NUGGC, NXPH1, OBP2A, OCLN, ODAD2, OGN, OIT3, OLFM1, OLFML1, OLR1, OMD, ONECUT2, OPRK1, OR10H1, OR13A1, OR1L1, OR4D1, OR52N4, OR5B12, OSBPL6, OSCAR, OSM, OTOA, OXGR1, P2RX1, P2RX5, P2RX7, P2RY10, P2RY12, P2RY13, P2RY14, P2RY6, P2RY8, P4HA3, PACRG, PADI2, PADI4, PAEP, PALM2AKAP2, PAPPA, PARP15, PARVG, PATL2, PAX5, PCBP3, PCDH20, PCDH7, PCDH9, PCDHGA12, PCOLCE2, PCP4L1, PCSK1, PCSK5, PDCD1, PDCD1LG2, PDE1B, PDE4B, PDE6G, PDIA2, PDLIM3, PDX1, PDZRN3, PGBDF, PGM5, PGR, PHGR1, PHOSPHO1, PI15, PI16, PI3, PIK3AP1, PIK3CD, PIK3CG, PIK3R5, PIK3R6, PILRA, PIPOX, PKD2L1, PKDCC, PLA1A, PLA2G10, PLA2G2D, PLA2G2F, PLA2G4B, PLA2G4C, PLA2G4F, PLA2G5, PLA2G7, PLAC8, PLCB2, PLCL1, PLCL2, PLD4, PLEK, PLEKHH1, PLIN5, PLN, PLP1, PLXNA4, PLXNC1, PM20D1, PNCK, PNMA2, PNMA3, PNMT, PNOC, PODNL1, POF1B, POMC, POPDC1, POPDC3, POSTN, POTEH, POU2AF1, POU2F2, POU2F3, POU4F1, PPEF1, PPFIA2, PPP1R16B, PPP1R1B, PPP1R9A, PPP4R4, PRAM1, PRF1, PRICKLE1, PRKCB, PRKCQ, PRKG1, PRND, PROK2, PROKR1, PRR15L, PRR16, PRR33, PRR36, PRR5L, PRRG3, PRRX1, PRSS1, PRUNE2, PSG4, PSTPIP1, PTCHD1, PTCRA, PTGDR, PTGDS, PTGER2, PTGER3, PTGFR, PTGIR, PTGIS, PTGS1, PTPN22, PTPN7, PTPRC, PTPRD, PTPRN, PTPRO, PTPRQ, PTPRR, PTX3, PWWP3B, PYHIN1, RAB33A, RAB37, RAB39A, RAB39B, RAB3C, RAB3IL1, RAMP1, RAP1GAP, RASAL3, RASEF, RASGEF1B, RASGRF1, RASGRP1, RASGRP2, RASGRP4, RASSF4, RASSF9, RBBP8NL, RBM24, RBMS3, RCSD1, RCVRN, REG4, RELN, REM1, RETN, RFX8, RGMA, RGS1, RGS13, RGS18, RGS20, RGS4, RGS6, RGS9, RHBG, RHOF, RHOH, RIMBP2, RIMKLA, RNASE2, RNASE6, RNF128, RNF175, RNF183, RNF186, RNF212, ROPN1B, ROR1, ROR2, RORB, ROS1, RPE65, RPRM, RPS6KA6, RRAD, RSAD2, RSPO1, RSPO2, RSPO3, RTN1, RTP5, RUFY4, RUNX1T1, RUNX3, RXRG, RYR1, RYR2, S100A12, S100A5, S100A7A, S100B, S100Z, S1PR4, SAA1, SAA2, SAA2-SAA4, SAA4, SAMD12, SAMD13, SAMD3, SAMD9L, SAMSN1, SARDH, SASH3, SBK1, SCG2, SCGB1D2, SCGB2A1, SCGN, SCIMP, SCML4, SCN1B, SCN2B, SCN3B, SCN5A, SCN7A, SCNN1B, SCNN1G, SCRG1, SCUBE1, SDS, SECTM1, SELE, SELPLG, SEMA3A, SEMA4G, SEMA6A, SERPINA1, SERPINA3, SERPINA5, SERPINA7, SERPINA9, SERPINB7, SERPINE2, SFMBT2, SFRP1, SFRP2, SFRP4, SFTPB, SGCA, SGCD, SGIP1, SGK2, SGSM1, SH2D1A, SH2D1B, SH2D5, SHH, SHISA3, SHISA7, SHOX2, SIGLEC1, SIGLEC10, SIGLEC11, SIGLEC12, SIGLEC14, SIGLEC15, SIGLEC5, SIGLEC7, SIGLEC8, SIGLEC9, SIRPB1, SIRPB2, SIRPG, SIT1, SLA, SLA2, SLAMF1, SLAMF6, SLAMF7, SLAMF8, SLC10A1, SLC11A1, SLC12A3, SLC12A5, SLC14A1, SLC15A1, SLC15A3, SLC16A10, SLC16A8, SLC16A9, SLC19A3, SLC1A6, SLC22A16, SLC22A3, SLC24A4, SLC26A5, SLC26A7, SLC26A9, SLC28A3, SLC2A5, SLC30A10, SLC30A2, SLC41A2, SLC44A4, SLC45A2, SLC47A1, SLC4A8, SLC4A9, SLC5A12, SLC5A7, SLC6A11, SLC6A12, SLC6A17, SLC6A4, SLC6A7, SLC7A4, SLC7A7, SLC8A1, SLC9A2, SLC9A4, SLCO1B3, SLCO2B1, SLCO4C1, SLCO5A1, SLCO6A1, SLFN12L, SLIT2, SLITRK2, SLITRK6, SMCO2, SMIM22, SMIM5, SMOC1, SMTNL1, SNAI3, SNAP25, SNAP91, SNCA, SNTG1, SNURF, SNX20, SNX31, SOAT2, SORCS2, SOX21, SOX8, SP110, SP140, SPAG17, SPATA17, SPATC1, SPEG, SPHK1, SPI1, SPIB, SPIC, SPINK1, SPINK4, SPINK6, SPINT4, SPMIP5, SPN, SPOCK2, SPTA1, SPTSSB, SRCIN1, SRMS, SSC5D, SSTR2, SSTR3, ST3GAL6, ST6GALNAC5, ST8SIA1, ST8SIA4, STAB2, STAC, STAP1, STAT4, STEAP1B, STK32A, STK32B, STON1-GTF2A1L, STRC, STX11, STX1B, SUCNR1, SUGCT, SULF1, SULT1A2, SULT2A1, SULT4A1, SUSD3, SV2B, SV2C, SYN2, SYNC, SYNDIG1, SYNE3, SYNGR3, SYT10, SYT12, SYT16, SYT2, SYT6, SYTL5, TAC1, TAC3, TAGAP, TAS2R38, TASL, TBC1D10C, TBC1D3B, TBC1D3C, TBC1D3E, TBL1Y, TBX18, TBX21, TBXAS1, TCEAL2, TCF23, TCL1A, TDO2, TDRD5, TDRD6, TEKT5, TENM2, TENM3, TESPA1, TEX11, TEX15, TFAP2B, TFEC, TFPI2, TH, THEMIS, THEMIS2, THPO, TIFAB, TIGIT, TIMD4, TIPE2, TIPE3, TLDC2, TLL1, TLL2, TLR1, TLR10, TLR6, TLR7, TLR8, TLX1, TLX2, TM4SF19, TM6SF1, TM6SF2, TMC8, TMEM106A, TMEM130, TMEM150B, TMEM156, TMEM176A, TMEM178A, TMEM178B, TMEM200A, TMEM200C, TMEM236, TMEM239, TMEM255A, TMEM26, TMEM45B, TMEM52B, TMEM71, TMPRSS2, TNC, TNF, TNFAIP6, TNFRSF13B, TNFRSF17, TNFRSF18, TNFRSF4, TNFRSF8, TNFRSF9, TNFSF13B, TNFSF14, TNFSF18, TNFSF4, TNFSF8, TNFSF9, TNIP3, TNNC1, TOX, TOX2, TOX3, TPO, TPPP2, TPSAB1, TPSB2, TPSD1, TRABD2A, TRAF3IP3, TRAPPC3L, TRAT1, TREM1, TREM2, TREML1, TREML2, TREML4, TRHDE, TRIM15, TRIM36, TRIML2, TRPM5, TRPS1, TRPV2, TRPV6, TSHR, TSPAN11, TSPAN32, TSPAN8, TSPEAR, TSPY8, TTC16, TTC23L, TTC24, TTC34, TTC36, TTC6, TTPA, TUBB8, TULP1, TWIST1, TWIST2, TXLNB, TXNDC2, UBASH3A, UBD, UBE2QL1, UGT1A1, UGT1A10, UGT1A6, UGT1A7, UGT2B28, UMOD, UNC13C, UNC5A, UNC5C, UNC5D, UPK1A, UPK1B, UPK2, UPK3A, USH1G, USH2A, UTS2, UTS2B, VAV1, VCAM1, VCX, VENTX, VEPH1, VIPR1, VIT, VMO1, VNN1, VNN2, VPREB3, VSIG2, VSIG4, VSNL1, VSTM1, VSTM2B, VSTM2L, VTCN1, VTN, VWA3B, VWA5B1, WAS, WDFY4, WDR72, WFDC13, WFIKKN1, WIPF1, WIPF3, WNT2, WNT8B, WSCD2, WT1, XCL2, XCR1, XIRP1, XKR7, XPNPEP2, ZAP70, ZBED2, ZBP1, ZBTB32, ZBTB7C, ZBTB8B, ZC3H12D, ZDBF2, ZEB2, ZFHX4, ZFP57, ZFP92, ZIC1, ZMAT4, ZMYND15, ZNF385B, ZNF385D, ZNF469, ZNF521, ZNF541, ZNF66, ZNF683, ZNF80, ZNF804A, ZNF831, ZPLD1, ZSCAN23, ZSCAN4

Column: CAM4-9-2774-s006.xlsx-Table_S1-IMvigor210
Genes (930): AADAT, ABCD2, ABI3, ABI3BP, ACAP1, ACP5, ACP6, ACTR3B, ADAM19, ADAMDEC1, ADAMTS4, ADAP2, ADCY7, ADPRH, AIF1, AKNA, ALOX5AP, AMPD1, AMPD3, ANKRD44, ANKRD55, ANPEP, ANXA6, AOAH, AP1S2, APBB1IP, APOBEC3A, APOE, APOL3, APOL6, AQP9, ARHGAP15, ARHGAP22, ARHGAP25, ARHGAP30, ARHGAP31, ARHGAP4, ARHGAP9, ARID5A, ARRB2, ARRDC5, ATP8B2, ATP8B4, AXL, B2M, BACH2, BATF2, BATF3, BCL2, BCL2A1, BEST1, BIN1, BIN2, BIRC3, BLK, BMP2K, BNC2, BRAF, BTBD8, BTK, BTLA, BTN2A2, BTN3A1, BTN3A2, BTN3A3, C11orf21, C11orf96, C17orf107, C19orf38, C1QA, C1QB, C1QC, C1R, C1S, C1orf162, C1orf54, C2, C3AR1, C4orf50, C5AR1, C5AR2, CACNA2D4, CARD16, CASKIN1, CASP1, CASP5, CASS4, CCDC141, CCDC170, CCDC71L, CCDC88B, CCL18, CCL19, CCL2, CCL22, CCL23, CCL24, CCL3, CCL4, CCL4L1, CCL5, CCL7, CCL8, CCR1, CCR2, CCR4, CCR5, CCR6, CCR8, CD14, CD163, CD163L1, CD180, CD19, CD1D, CD2, CD200R1, CD209, CD22, CD226, CD247, CD27, CD274, CD28, CD300A, CD300C, CD300E, CD300LB, CD300LF, CD33, CD37, CD38, CD3D, CD3E, CD3G, CD4, CD40LG, CD48, CD5, CD52, CD53, CD6, CD68, CD69, CD7, CD72, CD74, CD79A, CD79B, CD80, CD83, CD84, CD86, CD8A, CD8B, CD93, CEACAM21, CEACAM3, CEACAM4, CELF2, CFAP54, CFP, CH25H, CHI3L2, CHMP4C, CHRNA6, CHST11, CHST15, CIITA, CIMAP1B, CLEC10A, CLEC17A, CLEC1A, CLEC4A, CLEC4C, CLEC4D, CLEC4E, CLEC6A, CLEC7A, CLEC9A, CLIC2, CLNK, CMKLR1, CNR2, COL23A1, COL6A1, COL6A2, COPG2, CORO1A, CPVL, CPXM1, CR1, CR1L, CR2, CREM, CRISPLD2, CRLF2, CRTAM, CSF1, CSF1R, CSF2RA, CSF2RB, CSF3, CSF3R, CSGALNACT1, CST7, CTLA4, CTSB, CTSK, CTSL, CTSS, CXCL10, CXCL11, CXCL13, CXCL16, CXCL2, CXCL3, CXCL9, CXCR1, CXCR3, CXCR4, CXCR5, CXCR6, CXorf65, CYBB, CYLD, CYP2J2, CYSLTR1, CYSLTR2, CYTH1, CYTH4, CYTIP, DAZL, DBT, DCAKD, DCANP1, DCSTAMP, DDX60, DDX60L, DENND1C, DENND3, DERL3, DNAJC5B, DNASE1L3, DOCK10, DOCK11, DOCK2, DOCK8, DOK2, DOK3, DPY19L4, DPYD, DSE, DTHD1, DYSF, EBI3, EGR3, ELAPOR2, ELMO1, EMILIN1, EMILIN2, EMP3, ENTPD1, EOMES, EPSTI1, ERBB3, ERGIC3, ERMN, ETS1, EVI2A, EVI2B, FAM124A, FAM162A, FAM174B, FAM185A, FAM20A, FAM20C, FAM78A, FAS, FASLG, FBXO21, FCAR, FCER1G, FCGR1A, FCGR2A, FCGR2B, FCGR3A, FCN1, FCRL1, FCRL2, FCRL3, FCRL4, FCRL5, FCRL6, FERMT3, FFAR3, FGD2, FGL2, FGR, FKBP11, FLI1, FLT3, FLT3LG, FMNL1, FMNL3, FMO1, FNBP1, FNBP1L, FOLR2, FOXP3, FPR1, FPR2, FPR3, FUT7, FYN, G0S2, GAB3, GAPT, GAS1, GAS7, GBP1, GBP4, GBP5, GFI1, GFPT2, GIMAP1, GIMAP2, GIMAP4, GIMAP5, GIMAP6, GIMAP7, GIMAP8, GK, GLIPR1, GLIPR2, GLS2, GLT1D1, GMFG, GNB4, GNG2, GNGT2, GNLY, GP1BA, GPR132, GPR141, GPR155, GPR171, GPR174, GPR18, GPR183, GPR34, GPR55, GPR65, GPR68, GPR84, GPRIN3, GPSM3, GRAMD1B, GRAP2, GREM1, GTF2I, GYPC, GZMA, GZMB, GZMH, GZMK, GZMM, HAPLN3, HAVCR2, HCK, HCST, HDAC9, HDC, HEATR9, HERC5, HIC1, HK3, HLA-A, HLA-B, HLA-C, HLA-DMA, HLA-DMB, HLA-DOA, HLA-DOB, HLA-DPA1, HLA-DPB1, HLA-DQA2, HLA-DQB2, HLA-DRA, HLA-DRB1, HLA-E, HLA-F, HPSE, HRH2, HS3ST3A1, HS3ST3B1, HVCN1, ICAM1, ICAM3, ICOS, IDO1, IDO2, IFFO1, IFI30, IFI35, IFI44, IFI44L, IFIH1, IFIT1, IFIT2, IFIT3, IFIT5, IFITM1, IFITM2, IFITM3, IFNG, IGFLR1, IGLL5, IGSF6, IKZF1, IL10, IL10RA, IL12B, IL12RB1, IL12RB2, IL15, IL15RA, IL16, IL18R1, IL18RAP, IL1R2, IL21R, IL27RA, IL2RA, IL2RB, IL2RG, IL32, IL3RA, IL4I1, IL6, IL6ST, IL7R, INSL3, IP6K2, IQGAP2, IRAK3, IRF1, IRF4, IRF7, IRF8, IRF9, ISG20, ITGA4, ITGAD, ITGAE, ITGAL, ITGAM, ITGAX, ITGB2, ITGB7, ITK, ITM2A, ITPRIP, JAK2, JAK3, JAKMIP1, JAZF1, KCNA2, KCNA3, KCNAB2, KCTD12, KDM1A, KDM3A, KDM5B, KIAA1755, KIF19, KIR2DL4, KIR3DL1, KIR3DL2, KLF2, KLHL5, KLHL6, KLRB1, KLRC1, KLRC2, KLRC3, KLRC4, KLRC4-KLRK1, KLRD1, KLRG1, KLRK1, KMO, LAG3, LAIR1, LAIR2, LAMP3, LAP3, LAPTM5, LAT2, LAX1, LCK, LCP1, LCP2, LGALS2, LGALS9, LILRA1, LILRA2, LILRA4, LILRA5, LILRA6, LILRB1, LILRB2, LILRB4, LILRB5, LNX1, LPXN, LRRC2, LRRC25, LRRC8C, LRRK1, LRRK2, LSP1, LST1, LTA, LTB, LY86, LY9, LY96, LYL1, LYN, LYZ, MAF, MAFB, MANBAL, MAP3K3, MAP4K1, MAPKAPK2, MATK, MBNL1, MCL1, MCOLN2, MCTP1, MEF2C, MEFV, MEI1, MEOX1, MFNG, MILR1, MLKL, MMP25, MMP9, MNDA, MPEG1, MPP1, MRC1, MS4A1, MS4A14, MS4A4A, MS4A6A, MS4A7, MSC, MSN, MSR1, MT1M, MT2A, MX1, MYBPC3, MYO1F, MYO1G, MYO5A, MYO7A, MZB1, NBPF3, NCF1, NCF2, NCF4, NCKAP1L, NCR1, NCR3, NELFCD, NF1, NFAM1, NFATC1, NFATC2, NFKB2, NFKBIE, NIBAN3, NKG7, NLRC3, NLRC4, NLRC5, NLRP3, NLRP6, NME8, NNMT, NOD2, NPFFR1, NR3C1, NR4A3, NRROS, NTNG2, NTRK1, NUAK2, NUGGC, NXPE3, OAS2, OASL, OLFML3, OMG, OR52N4, OR56B1, OR5B21, OSCAR, OSM, P2RX1, P2RX5, P2RX7, P2RY10, P2RY13, P2RY14, P2RY6, PALM2AKAP2, PARP12, PARP14, PARP15, PARP9, PARVG, PATL2, PAX5, PCMTD2, PDCD1, PDCD1LG2, PDE4B, PECAM1, PER1, PICK1, PIK3AP1, PIK3CD, PIK3CG, PIK3R5, PIK3R6, PILRA, PIM2, PIP4K2A, PLA2G2D, PLA2G4C, PLA2G7, PLAAT4, PLAUR, PLCB2, PLD4, PLEK, PLEKHH1, PLEKHO1, PLEKHO2, PLXNC1, POU2AF1, POU2F2, PPM1K, PPP1R16B, PPP1R18, PRAM1, PRDM1, PREX1, PRF1, PRKCB, PRKCQ, PRKCZ, PRR16, PSMB10, PSMB9, PSTPIP1, PTAFR, PTGDR, PTGDS, PTGER2, PTK2, PTPN22, PTPN7, PTPRC, PTPRCAP, PTPRJ, PVRIG, PYHIN1, RAB27A, RAB31, RAB3IL1, RAC2, RAPGEF1, RASA3, RASAL3, RASGEF1B, RASGRP1, RASGRP2, RASGRP3, RASGRP4, RASSF4, RCSD1, RELB, RELT, RFTN1, RGL4, RGS1, RGS10, RGS18, RGS9, RHBDF2, RHOG, RHOH, RIGI, RIN3, RNASE6, RNF166, RNF213, ROR2, RSAD2, RSPO3, RTN1, RUFY4, RUNX3, RYK, S100B, S1PR4, SAMD3, SAMD9L, SAMHD1, SAMSN1, SASH3, SAT1, SCARF1, SCIMP, SCML4, SCO2, SDS, SECTM1, SELE, SELL, SELP, SELPLG, SEMA4D, SERPINB9, SERPING1, SFMBT2, SGK1, SGTB, SH2B3, SH2D1A, SH2D1B, SH2D2A, SIGLEC1, SIGLEC10, SIGLEC12, SIGLEC7, SIGLEC9, SIRPA, SIRPB1, SIRPB2, SIRPD, SIRPG, SIT1, SLA, SLA2, SLAMF1, SLAMF6, SLAMF7, SLAMF8, SLC11A1, SLC15A3, SLC17A9, SLC24A4, SLC25A45, SLC25A53, SLC2A3, SLC2A5, SLC31A2, SLC6A8, SLC7A7, SLC8A1, SLC9A9, SLCO2B1, SLFN11, SLFN12L, SLX4IP, SMAP2, SNAI3, SNX20, SOCS1, SOCS3, SOD2, SP100, SP110, SP140, SPATC1, SPHK1, SPI1, SPIB, SPN, SPOCK2, SRGN, ST6GAL1, ST8SIA1, ST8SIA4, STAB1, STAP1, STARD8, STAT1, STAT2, STAT4, STAT5A, STING1, STK10, STK17B, STX11, SUDS3, SUSD3, SYNE3, SYTL3, TAF4, TAGAP, TAP1, TAP2, TAPBP, TASL, TBC1D10C, TBX21, TBXAS1, TCL1A, TDO2, TESPA1, TEX11, TFEC, TGFBI, THEMIS, THEMIS2, TIFAB, TIGIT, TIPE2, TLR1, TLR10, TLR2, TLR6, TLR7, TLR8, TM6SF1, TMC8, TMCC3, TMEM106A, TMEM140, TMEM150B, TMEM156, TMEM176A, TMEM176B, TMEM71, TNC, TNFAIP3, TNFAIP6, TNFRSF13B, TNFRSF17, TNFRSF18, TNFRSF1B, TNFRSF4, TNFRSF8, TNFRSF9, TNFSF12, TNFSF13B, TNFSF14, TNFSF8, TNIP3, TOX, TOX2, TRABD2A, TRAF1, TRAF3IP3, TRAK1, TRANK1, TRAT1, TREM2, TREML2, TRIM22, TRIM69, TRPM2, TRPV2, TSHR, TSPAN32, TSPAN4, TTC16, TTC24, TTN, TVP23A, TWIST2, TYMP, TYROBP, UBASH3A, UBD, UBE2L6, UQCC1, UTS2, VAMP1, VAV1, VCAM1, VENTX, VIM, VMO1, VNN2, VSIG4, WARS1, WAS, WDFY4, WDR64, WIPF1, XAF1, XIRP1, ZAP70, ZBED2, ZBP1, ZBTB32, ZC3H12D, ZC3HAV1, ZEB2, ZKSCAN1, ZMYND15, ZNF436, ZNF525, ZNF616, ZNF683, ZNF776, ZNF80, ZNF804A, ZNF831, ZNF84

Column: CAM4-9-2774-s006.xlsx-Table_S1-GSE13507
Genes (525): A2M, ABHD12, ABI3BP, ACACB, ACAP1, ACKR1, ACOX2, ACTA2, ACTC1, ACTG2, ACTN1, ADAM19, ADAMTS1, ADAMTS4, ADAMTS8, AEBP1, AIF1, ALDH1A1, ALDH1A3, ALDH1B1, ALDH2, ALDH3B2, ALOX5AP, ALPK2, ANGPTL2, ANTXR2, ANXA5, AOC3, AOX1, AP1S2, APCDD1L, APOE, APOLD1, AQP1, ARHGAP9, ASPM, ATF3, ATP1A2, ATP8B4, AURKA, AXL, BAIAP2L1, BCAS1, BIN1, BNC2, BNIPL, BOC, C11orf96, C1QA, C1QB, C1QC, C1S, C1orf162, C7, CACNA1C, CACNA1H, CALD1, CAMSAP3, CASQ2, CAV1, CCL13, CCL19, CCL2, CCL21, CCL5, CCL8, CCN1, CCN2, CCNB2, CCND2, CD14, CD163, CD2, CD209, CD37, CD48, CD68, CD74, CD93, CDC20, CDH11, CEBPA, CENPF, CFAP144, CFB, CFD, CGN, CH25H, CHD7, CHRDL2, CHST15, CILP, CLDN23, CLEC3B, CLIC3, CLIP3, CNFN, CNN1, CNRIP1, COL15A1, COL16A1, COL1A1, COL1A2, COL3A1, COL5A1, COL6A1, COL6A2, COL6A3, COLEC12, COPZ2, CORO1C, COX7A1, CPA3, CPED1, CPXM2, CRISPLD2, CRYAB, CSF1R, CSRNP1, CSRP1, CTHRC1, CTLA4, CTSG, CTSK, CX3CL1, CXADR, CXCL12, CXCL2, CXCL8, CXCR4, CYBB, CYBRD1, CYP1B1, CYP27A1, CYP4F22, CYTH4, CYTIP, DACT1, DACT3, DCN, DDR2, DES, DHRS2, DIXDC1, DKK1, DOCK10, DOCK11, DOCK2, DPT, DPYSL2, DPYSL3, DUOXA1, DUSP1, DUSP5, DYSF, E2F2, EBF1, ECRG4, EDNRA, EEF1A2, EFEMP1, EGR1, EGR2, EMILIN1, EMP1, EMP3, ENTPD1, EPDR1, EPHA1, ERBB3, ESM1, EVA1C, EVPL, F13A1, F3, FAM107A, FAM174B, FAM20C, FAP, FASN, FCER1G, FCRLB, FERMT2, FERMT3, FEZ1, FGL2, FHL1, FILIP1, FILIP1L, FLNA, FLNC, FNBP1, FOLR2, FOS, FOSB, FOXA1, FOXF1, FPR1, FUT3, FXYD6, GADD45B, GAS1, GAS6, GATA3, GEM, GFPT2, GIMAP4, GIMAP5, GINS2, GJB6, GLIPR2, GLRX, GLT8D2, GNG11, GPR171, GPR183, GREM1, GRHL2, GSN, GYPC, GZMA, H1-2, HAVCR2, HBEGF, HCK, HCST, HDC, HLA-DMA, HLA-DMB, HLA-DOA, HLA-DPA1, HLA-DQA1, HLA-DRA, HLA-DRB1, HLA-F, HOOK1, HSD17B6, HSPB2, HSPB6, HSPB8, IER3, IFI30, IFITM2, IFITM3, IGFBP5, IGFBP6, IGFBP7, IGSF3, IGSF6, IGSF9, IL10RA, IL6, IL7R, INMT, IRF8, ITGA5, ITGB2, ITM2A, ITPR1, JAM3, JAZF1, KANK2, KCNG1, KCNMB1, KCTD12, KIF20A, KLF2, KLF9, KLHL5, LAMA4, LAPTM5, LCP2, LGALS1, LILRB3, LIMS2, LITAF, LMCD1, LMOD1, LUM, LY86, LY96, LYPD6B, LYZ, MAMDC2, MAOB, MAP1A, MAP1B, MAPK13, MAPRE2, MFAP4, MFAP5, MGP, MMD, MMP3, MMP7, MMP9, MNDA, MOXD1, MPP1, MS4A6A, MS4A7, MSN, MSRB3, MT1A, MT1M, MT2A, MXRA5, MXRA7, MYADM, MYH11, MYL9, MYLK, MYO1G, MYOM1, NCALD, NCCRP1, NCKAP1L, NEK6, NEXN, NFIX, NIBAN1, NIPAL1, NKG7, NNMT, NR4A2, NUSAP1, NXN, OLFML3, OSBPL10, OSM, OVOL2, P2RX1, P3H2, PAFAH1B3, PALLD, PAPSS2, PARM1, PARVG, PCOLCE2, PCP4, PDE7B, PDK4, PDLIM3, PDPN, PELI2, PGM1, PGM5, PHLDA1, PI16, PKDCC, PLA2G4C, PLAAT4, PLAC9, PLCD4, PLEK, PLEKHA4, PLEKHO1, PLSCR4, PMP22, PODN, PODXL2, POLQ, POPDC2, PPP1R14A, PRC1, PRDM8, PRICKLE2, PRKCB, PRSS8, PRUNE2, PTGDS, PTGIS, PTGS1, PTGS2, RAB11FIP4, RAB25, RAB31, RAB3IL1, RAMP1, RAP1GAP, RAPGEFL1, RARRES2, RASAL3, RASD1, RASL12, RBBP8NL, RBP1, RBPMS2, RCAN1, REEP1, RERGL, RGS1, RGS2, RGS5, RHOB, RIPPLY3, RNASE1, RNASE6, RND3, RNF150, ROR2, RRAS, S100A4, SACK1C, SACK1H, SAPCD2, SASH3, SBSPON, SCARA5, SCD, SCNN1B, SCNN1G, SCRG1, SDC1, SEMA3A, SEMA6A, SERPINA3, SERPINE1, SERPINE2, SERPINF1, SERPING1, SFRP2, SGCA, SGCE, SGK1, SH2B3, SH3BGRL, SHROOM3, SIRPA, SLA, SLC2A3, SLC30A2, SLC7A7, SLC9A2, SLC9A9, SLCO2B1, SLIT2, SLIT3, SLMAP, SMOC2, SMTN, SOCS3, SORBS1, SOX4, SPARCL1, SPEG, SPI1, SPOCK2, SPON1, SPRY1, SRGN, SRPX, SSC5D, STAB1, STC1, STOM, STON1, STX2, SULF1, SULT2A1, SYNC, SYNE4, SYNM, SYNPO2, TAGLN, TBC1D10C, TCF21, TFAP2A, TGFB1I1, TGFB3, TGFBI, TGFBR2, TGM2, THBS1, TIAM1, TIMP1, TIMP2, TIPE3, TMEM119, TMEM158, TMEM184A, TMEM238, TMEM45B, TMEM79, TMOD1, TNC, TNFAIP3, TNFAIP6, TNFRSF1B, TNFSF13B, TNNT1, TNS1, TOP2A, TPM1, TPM2, TPSB2, TPX2, TRIM22, TROAP, TRPV2, TSC22D3, TSHZ3, TTK, TUBB6, TWIST1, TXNRD1, TYROBP, UBE2C, UBE2E2, UPK1A, UPK1B, UPK2, VAMP5, VIM, WAS, WDR72, WFDC1, WIPF1, ZBTB16, ZBTB7C, ZCCHC24, ZEB2, ZFP36, ZNF165, ZNF750

Column: CAM4-9-2774-s006.xlsx-Table_S1-GSE32894
Genes (371): ACAP1, ACER2, ADAM19, ADAMDEC1, ADIRF, AEBP1, AHNAK2, AIF1, AIM2, ALDH1A1, ALDH2, ALOX5AP, ANXA1, APOE, AQP9, ARHGAP9, AXL, BCAS1, BHLHE40, BHMT, BST2, BTK, C1QA, C1QB, C1QC, C1R, C1S, C1orf162, CAMK1G, CASP1, CCL13, CCL19, CCL2, CCL20, CCL3, CCL3L3, CCL4L1, CCL5, CCL8, CCN2, CCND2, CD14, CD163, CD2, CD247, CD38, CD3D, CD44, CD48, CD52, CD53, CD6, CD7, CD74, CD8A, CDA, CDH11, CDK12, CDK6, CEBPB, CFB, CHST15, CLEC4A, COL10A1, COL16A1, COL5A1, COL5A2, COL6A1, COL6A3, COLEC12, CORO1A, CPA3, CPVL, CRISPLD2, CSF1R, CTHRC1, CTSK, CXCL1, CXCL10, CXCL13, CXCL2, CXCL6, CXCL8, CXCL9, CYB5A, CYBB, CYBRD1, CYP1A1, CYP2J2, CYP4B1, CYP4F12, CYP4F22, CYP4F8, CYTH4, DCN, DDX60, DHRS2, DHRS9, DOCK10, DOCK2, DPYD, DSE, EEF1A2, EFEMP1, EGR2, EMP3, EPSTI1, EVI2B, EVPL, EXOG, F3, FAM174B, FAP, FCER1G, FCN1, FGD2, FGL2, FOXA1, FPR1, FPR3, GATA3, GBP1, GBP5, GDF15, GDPD3, GGT6, GIMAP4, GLIPR1, GMFG, GPD1L, GPR183, GPR68, GPX8, GREM1, GSTM3, GZMA, GZMB, GZMH, GZMK, HAVCR2, HCK, HCLS1, HCST, HERC5, HLA-A, HLA-B, HLA-DMB, HLA-DOA, HLA-DPA1, HLA-DPB1, HLA-DQA1, HLA-DQB1, HLA-DRA, HLA-E, HLA-F, HLA-G, HPGD, HSPA1A, IDO1, IER3, IFI16, IFI27, IFI27L2, IFI30, IFI44, IFI44L, IFI6, IFIH1, IFIT2, IFIT3, IFITM1, IFITM2, IFITM3, IFNG, IGF2BP2, IGFBP6, IGLL1, IGSF6, IL27RA, IL2RB, IL32, IL6, IL7R, INA, IRAK3, IRF1, IRF8, IRF9, IRX3, ISG15, ISG20, ITGA5, ITGAM, ITGB2, JSRP1, KIF5C, KLF9, KLRB1, KRT20, KRT5, KRT6A, KRT7, LAG3, LAMP3, LAPTM5, LCP1, LILRB2, LOX, LPXN, LRIG1, LST1, LTB, LUM, LY6E, LY86, LY96, LYZ, MAN1C1, MESP1, MFAP4, MMP1, MMP12, MMP7, MMP9, MS4A6A, MSN, MT1A, MT1F, MT1G, MT1X, MT2A, MX1, MXRA5, MYC, NIBAN1, NKG7, NLRP2, NXN, OAT, OLFM4, OLR1, PAPPA, PARP9, PDE4B, PDGFC, PDPN, PHGR1, PHLDA1, PI3, PIK3AP1, PIM2, PLA2G7, PLAAT4, PLAU, PLCE1, PLEK, PLEKHA6, PLXDC2, POSTN, PPFIBP2, PPP1R3C, PRNP, PRRX1, PSMB9, PTCHD1, PTGDS, PTGS2, RAB31, RAB3IL1, RAC2, RAP1GAP, RARRES2, RASAL3, RBP1, REEP6, RGS1, RGS2, RIPPLY3, RNASE6, RRAS, RSAD2, RUNX3, S100A12, S100A8, S100A9, SAMD9, SAMD9L, SCAP, SCD, SCGB2A1, SCIN, SCNN1B, SCNN1G, SERPINA1, SERPINA3, SERPINE2, SERPINF1, SERPING1, SFRP2, SGK1, SH2B3, SIGLEC10, SIRPA, SLAMF8, SLC15A3, SLC27A2, SLC2A3, SLC2A5, SLC7A7, SLC9A2, SLCO2B1, SNAI2, SNCG, SNX31, SORL1, SPINK1, SPIRE2, SPOCK2, SPON1, SPP1, SPTSSB, SRGN, SRPX, STAB1, STAT1, STAT4, STING1, STX11, SULF1, SULF2, TAP1, TBC1D10C, TBX2, TBXAS1, TGFBI, THBS2, TLE2, TM7SF2, TMEM158, TMEM176A, TMEM45A, TMEM45B, TMPRSS2, TNC, TNFAIP3, TNFAIP6, TNFSF10, TNFSF13B, TNNC1, TOX2, TOX3, TPSAB1, TRAK1, TRIM22, TUBB6, TYMP, TYROBP, UBD, UBE2E2, UBE2L6, UPK1A, UPK2, VCAN, VIM, VSIG2, WARS1, WAS, WIPF1, XAF1, ZBTB7C, ZNF439
